Source: Rummagene, which extracts columns of genes from supplementary tables. Genes are given as human symbols even where the study used another organism, and not in the table's order.

Genes (1634): A2ML1, AADACL3, AADACL4, AADAT, ABCA12, ABCA4, ABCA8, ABCA9, ABCC12, ABCC9, ABCG8, ABI3BP, ACCSL, ACE2, ACKR5, ACOT12, ACOX2, ACR, ACSBG2, ACSM2A, ACSM4, ACSM5, ACTG2, ACTL8, ACTN2, ACTN3, ADAD2, ADAM11, ADAM12, ADAM32, ADAMTS12, ADAMTS14, ADAMTS18, ADAMTS20, ADAMTS8, ADAMTS9, ADAMTSL3, ADCY10, ADCY2, ADCY6, ADGB, ADGRD2, ADGRF1, ADGRF3, ADGRF4, ADGRF5, ADGRG2, ADGRG4, ADGRG6, ADGRV1, AFAP1L1, AFP, AGBL1, AGBL4, AGXT2, AHRR, AHSG, AIF1, AIF1L, AIPL1, AJUBA, AK7, AK8, AKNAD1, AKR1C2, ALB, ALDH1A3, ALDH1L1, ALDH1L2, ALDH3A1, ALDH7A1, ALK, ALLC, ALPG, ALPK3, AMER2, AMHR2, ANGPT2, ANGPTL2, ANGPTL7, ANHX, ANK2, ANKFN1, ANKRD18B, ANKRD29, ANKRD34C, ANKRD62, ANO1, ANO2, ANO4, ANTXR1, ANXA1, ANXA13, ANXA9, AOX1, APCDD1L, APLN, APOB, AQP2, AQP4, AQP6, AQP8, ARHGAP28, ARHGAP36, ARHGAP40, ARHGEF16, ARHGEF25, ARID3C, ARL5C, ARMC9, ARNT2, ARR3, ARSF, ARSH, ARSL, ARTN, ASAP3, ASIC2, ASPDH, ASPN, ASS1, ASTN1, ATG10, ATP10B, ATP12A, ATP13A5, ATP1A2, ATP1A4, ATP2C2, ATP5MJ, ATP6V0A4, ATP6V1B1, ATP8A2, AXDND1, B3GALT5, B4GALNT2, BARX2, BATF2, BCAS1, BCL2A1, BCL6B, BCO1, BDKRB2, BEST3, BMP7, BMPER, BMPR1B, BNC1, BPIFA3, BPIFB1, BPIFB2, BPIFB3, BPIFB4, BPIFB6, BRDT, BTBD16, BTN1A1, BTNL2, BTNL9, C10orf53, C10orf90, C13orf42, C16orf46, C18orf63, C19orf81, C1QTNF7, C1S, C1orf226, C1orf87, C1orf94, C20orf203, C22orf42, C2CD4A, C2CD4D, C2orf72, C7, C7orf57, C8A, C8B, C8orf34, C9orf152, C9orf43, CA10, CA12, CABP1, CABYR, CACHD1, CACNA1B, CACNA1C, CACNA1S, CADM3, CADPS, CALB2, CALCR, CALHM1, CALHM3, CALN1, CAMKV, CAP2, CAPN11, CAPN13, CAPN14, CAPN6, CAPN8, CARD16, CASR, CATSPERD, CATSPERT, CCDC110, CCDC150, CCDC158, CCDC197, CCDC200, CCDC27, CCDC3, CCDC33, CCDC40, CCDC60, CCDC63, CCDC68, CCN4, CCNB3, CD163L1, CD1E, CD207, CD276, CD5L, CDC20B, CDC25C, CDC45, CDCA2, CDCP2, CDH11, CDH13, CDH17, CDH6, CDHR2, CDK15, CDKL2, CDNF, CDO1, CDON, CEACAM20, CECR2, CELA3B, CES3, CES5A, CFAP107, CFAP144, CFAP206, CFAP20DC, CFAP251, CFAP263, CFAP43, CFAP47, CFAP52, CFAP57, CFAP61, CFAP69, CFAP77, CFAP91, CFB, CFI, CFTR, CGNL1, CGREF1, CHDH, CHGA, CHGB, CHIA, CHL1, CHRDL2, CHRM5, CHRNA7, CHRNB3, CHRNB4, CHST3, CIB2, CIB4, CIDEA, CILP, CIMAP1A, CIMAP1C, CIMAP3, CIROZ, CLC, CLCA2, CLCNKA, CLDN10, CLDN14, CLDN18, CLDN19, CLEC4D, CLIC6, CLMP, CLSTN2, CLUL1, CMPK2, CNBD2, CNDP1, CNGA2, CNGA3, CNKSR3, CNN1, CNTN2, CNTN3, CNTNAP4, CNTNAP5, COL11A2, COL12A1, COL14A1, COL15A1, COL16A1, COL1A1, COL1A2, COL21A1, COL22A1, COL24A1, COL25A1, COL26A1, COL28A1, COL2A1, COL4A1, COL4A2, COL4A5, COL4A6, COL5A1, COL6A3, COL6A5, COL8A1, COL9A1, COMP, COX16, COX7C, CPA1, CPA4, CPA5, CPA6, CPN1, CPS1, CPT1C, CPXM2, CRB1, CRIPTO, CRNN, CRYBB2, CRYM, CSMD2, CSRNP3, CST9, CSTA, CTCFL, CTNNA3, CTSV, CXCL12, CXorf58, CYP11A1, CYP11B1, CYP11B2, CYP19A1, CYP1A1, CYP26B1, CYP27B1, CYP27C1, CYP2A6, CYP2E1, CYP39A1, CYP3A4, CYP3A7, CYP46A1, CYP4A11, CYP4A22, CYP4B1, CYP4F11, CYP4F2, CYP4F8, CYP4X1, CYS1, DAB2IP, DAO, DAZL, DCC, DCDC1, DCDC2, DCDC2C, DCLK1, DCLK3, DCST2, DCT, DCX, DDAH1, DDR2, DDX25, DDX4, DENND2B, DEPDC4, DEUP1, DGKB, DHRS2, DIO1, DIPK2B, DISP3, DLG2, DLGAP2, DLGAP5, DLL4, DLX5, DMBT1, DMC1, DMGDH, DMRT1, DNAH10, DNAH12, DNAH14, DNAH2, DNAH3, DNAH5, DNAH6, DNAH8, DNAH9, DNAI1, DNAI7, DNAJB13, DNAJC22, DNAJC5G, DNASE1L3, DNER, DNMT3B, DOCK1, DQX1, DRC11, DRC11L, DRC3, DRD1, DSC1, DSC3, DSCAML1, DSG2, DSG3, DUOX2, DUOXA2, DUSP9, DYNC1I1, DYTN, DZIP1, E2F7, EBF2, ECM2, ECT2L, EDA2R, EDNRB, EFCAB6, EFCAB8, EFEMP1, EFHB, EFR3B, EGFL6, EGFR, EHF, EIF4E1B, ELAVL4, ELMOD1, EMCN, EML1, EMP2, ENAM, ENO4, ENOX1, ENPP1, ENPP6, ENPP7, EPB41L1, EPB41L4B, EPCIP, EPHA10, EPHA2, EPHX4, EPSTI1, ERBB3, ERBB4, ERC2, EREG, ERH, ERICH6B, ERRFI1, ESM1, ESR2, ESRP1, ESRRB, ESYT3, ETNPPL, ETV3L, ETV4, ETV5, EVX1, EXD1, EXOC3L4, EXTL1, EYA1, EYA2, EYA4, F10, F11, FAIM2, FAM124A, FAM135B, FAM149A, FAM163A, FAM180A, FAM186A, FAM186B, FAM221B, FAM78B, FAM9B, FAT2, FAT3, FBLIM1, FBN1, FBP2, FBXL2, FBXO27, FBXW10, FBXW12, FCAMR, FCGR1A, FCN2, FCRL4, FER1L5, FER1L6, FERMT1, FERMT2, FGD5, FGF1, FGF17, FGF2, FGF9, FHAD1, FKBP10, FLG, FLG2, FLRT2, FNDC7, FNDC8, FOXE1, FOXF1, FOXN4, FOXP2, FRAS1, FREM1, FREM2, FRG2C, FRMD5, FRMD6, FRMD7, FRMPD1, FRMPD2, FRMPD4, FSD2, FST, FSTL4, FUT3, FXYD3, FZD4, GAB4, GABRA3, GABRB2, GABRB3, GABRE, GABRP, GABRQ, GABRR1, GAD2, GAL, GALNT15, GALNT16, GALNT8, GAPDHS, GARIN1B, GARIN4, GARNL3, GAS2L2, GCKR, GCM2, GCNT3, GDA, GDF2, GDPD2, GDPD4, GGTLC1, GHR, GHRHR, GINS4, GJA5, GJB3, GJB4, GJB5, GJC1, GJD2, GLDN, GLIS1, GLP2R, GLRA1, GLT8D2, GMFG, GNG4, GOLGA6A, GP2, GPC3, GPC4, GPD1, GPNMB, GPR12, GPR139, GPR151, GPR156, GPR158, GPR161, GPR173, GPR176, GPR179, GPR26, GPR50, GPR83, GPRC5A, GPRC5C, GPRIN2, GRAMD2A, GRB7, GREB1, GREB1L, GRHL2, GRHL3, GRIA1, GRID2, GRIK3, GRIN2A, GRM2, GRM4, GRM5, GRM6, GRM7, GRM8, GSDMC, GSG1L, GUCY2C, GUCY2F, GYG2, GYS2, HABP2, HECTD2, HECW1, HEPHL1, HERC5, HEYL, HFM1, HHLA1, HIF3A, HMCN1, HMGA2, HMGB2, HMGCS2, HNF1B, HNF4A, HOGA1, HORMAD2, HOXB9, HOXC6, HOXC9, HPCA, HPDL, HPSE2, HPX, HRC, HRH1, HROB, HSD17B2, HSPA12A, HSPB7, HSPE1, HTR1D, HTR2C, HTR4, HUNK, HYDIN, IFI44, IFI44L, IFI6, IFIT1, IFIT3, IFITM3, IGDCC3, IGDCC4, IGF1, IGF2BP1, IGFBP5, IGFN1, IGLL1, IGSF1, IGSF21, IGSF9, IHO1, IL13, IL17D, IL17RD, IL17RE, IL22RA1, IL23R, IL36R, ILDR1, ILDR2, INA, INHA, INHBA, INMT, INSRR, INSYN2A, IQCH, IQGAP3, IQUB, IRAK1BP1, ISG15, ISX, ITGA11, ITGA8, ITGA9, ITIH3, ITIH5, ITIH6, ITPRID1, IYD, IZUMO1, JCAD, JPH4, KANK4, KASH5, KBTBD12, KBTBD13, KCNB1, KCNG4, KCNH1, KCNH5, KCNJ9, KCNK1, KCNK10, KCNK16, KCNK3, KCNS2, KCNU1, KCTD19, KDR, KIAA1210, KIAA1217, KIAA1549, KIAA1549L, KIAA1755, KIF17, KIF4A, KIF6, KIR2DL4, KIRREL1, KLB, KLF17, KLHL10, KLHL13, KLHL23, KLHL31, KLHL38, KLK10, KLK2, KLK6, KNCN, KNG1, KPNA7, KRT12, KRT14, KRT15, KRT16, KRT2, KRT24, KRT25, KRT27, KRT28, KRT3, KRT31, KRT33A, KRT33B, KRT34, KRT36, KRT37, KRT38, KRT4, KRT40, KRT5, KRT6A, KRT6B, KRT6C, KRT7, KRT71, KRT74, KRT76, KRT78, KRT81, KRT82, KRT84, KRT85, KRTAP5-9, KSR2, LACTBL1, LAD1, LAMA1, LAMA3, LAMA4, LAMB4, LAMC2, LAMC3, LAMP3, LARP6, LBP, LCA5L, LCTL, LDB2, LGI2, LGI3, LGR4, LGR5, LHCGR, LHFPL6, LHX6, LHX9, LIFR, LIMCH1, LIN28B, LINGO1, LINGO2, LINGO4, LIPG, LMO1, LNP1, LONRF2, LPIN3, LRCH2, LRGUK, LRIG3, LRIT1, LRP2, LRP4, LRRC15, LRRC2, LRRC36, LRRC49, LRRC55, LRRC74A, LRRC9, LRRN3, LRRTM2, LRTM2, LSM3, LTK, LURAP1, LVRN, LY6E, LY6K, LYPD6B, MAB21L4, MAGEA11, MAGEA4, MAGEC1, MAOB, MAP1B, MAP3K19, MAP6, MAPK12, MAPK8IP1, MAPT, MARVELD3, MASP1, MASP2, MAT1A, MATCAP2, MATN2, MATN3, MATN4, MB, MC2R, MCM10, MDGA2, MECOM, MEGF10, MEGF11, MEIS2, MET, MFAP2, MGAT5B, MICU3, MID1, MINDY4, MLIP, MLPH, MLXIPL, MMD2, MMP13, MMP2, MMP28, MOBP, MOCOS, MOG, MOGAT2, MORC1, MOV10L1, MPP2, MPP3, MPP4, MPPED1, MPPED2, MRO, MROH2B, MROH8, MROH9, MS4A10, MS4A15, MS4A4A, MS4A8, MSH4, MSI1, MST1R, MTUS2, MUC13, MUC16, MUC17, MUC19, MUC22, MUC3A, MX1, MYBPC1, MYBPC2, MYCBPAP, MYH1, MYH13, MYH15, MYH2, MYH4, MYH6, MYH7, MYH8, MYL3, MYL6, MYLK2, MYLK4, MYMK, MYO18B, MYO1A, MYO1H, MYO3A, MYO3B, MYO5B, MYO5C, MYPN, MYRFL, MYRIP, MYT1, MYT1L, NALCN, NAV2, NCKAP5, NCS1, NDST3, NDUFA1, NDUFB3, NDUFS4, NDUFS5, NECTIN4, NEFM, NEK10, NEK2, NEK5, NES, NEURL1B, NEUROD2, NFASC, NID2, NKAIN1, NKAIN2, NKPD1, NLRP11, NLRP13, NLRP14, NLRP4, NLRP5, NLRP7, NLRP8, NLRP9, NMUR2, NOS1, NOS1AP, NOS2, NOSTRIN, NOVA1, NOVA2, NOX1, NOX5, NPAS2, NPHP1, NPHS1, NPNT, NPR1, NPR3, NPTX1, NPY1R, NR1I2, NR2E3, NR2F1, NR5A1, NR5A2, NRAP, NRCAM, NRG3, NRG4, NRSN1, NSG2, NTF3, NTM, NTNG1, NTRK2, NTRK3, NTSR2, NUP210L, NUP62CL, NUTM1, NUTM2F, NWD1, NXN, OAS1, OAS2, OAS3, OBP2A, OCLN, ODAD2, OGN, OIT3, OLFML2A, OLFML3, ONECUT2, OPCML, OPHN1, OTOA, OTOP1, OTOP2, OTUB2, OTUD7A, OVOL2, P3H2, P4HA3, PADI1, PADI3, PADI6, PAEP, PAK5, PALD1, PALM2AKAP2, PAPOLB, PAPPA2, PAQR5, PARD6G, PARVA, PASD1, PAX4, PAX7, PCARE, PCDH11X, PCDH19, PCDHA2, PCDHA9, PCDHB16, PCDHB4, PCDHGA8, PCDHGC5, PCK1, PCOLCE2, PCSK1, PCSK2, PDE10A, PDE11A, PDE1C, PDE6A, PDE6C, PDE8B, PDGFRA, PDILT, PDLIM3, PDPN, PDYN, PDZRN4, PEBP4, PEG3, PEX5L, PFKFB1, PGC, PGCKA1, PGLYRP4, PGPEP1L, PHEX, PHF21B, PHKA1, PHLDB1, PHOX2B, PHYHIP, PIERCE1, PIEZO2, PIK3C2G, PIMREG, PIR, PIRT, PITPNM3, PIWIL1, PIWIL2, PIWIL3, PKD1L2, PKDREJ, PKHD1, PKNOX2, PLA1A, PLA2G2A, PLA2G2C, PLA2G2D, PLA2G2F, PLA2G3, PLA2G4D, PLA2G4E, PLA2G5, PLA2R1, PLCB4, PLCE1, PLD5, PLEKHA4, PLEKHA6, PLEKHG4B, PLEKHH2, PLEKHS1, PLG, PLIN1, PLP1, PLPP2, PLPP4, PLS3, PNLDC1, PNMA5, PNMA8A, PNPLA3, POPDC1, POU2AF2, POU2F3, POU3F1, POU3F2, POU6F2, PPBP, PPEF1, PPEF2, PPIL6, PPM1J, PPP1R1A, PPP4R4, PRAC2, PRAME, PRAMEF1, PRAMEF12, PRAMEF2, PRB3, PRDM12, PRDM16, PRDM7, PRELP, PREX2, PRIMA1, PRKAA2, PRKAG3, PRMT8, PRND, PRODH2, PROM1, PROX1, PROZ, PRR18, PRRG3, PRSS3, PRSS54, PRSS55, PRTG, PSG5, PSG8, PSMA4, PSORS1C1, PTCHD1, PTGR1, PTPN21, PTPN3, PTPRB, PTPRD, PTPRT, PTPRU, PYGO1, R3HDML, RAB3B, RAD21L1, RAG1, RAI14, RALYL, RANBP17, RAPGEF4, RASD2, RASL10B, RASL12, RASSF8, RBBP8NL, RBFOX2, RBFOX3, RBM20, RBP4, RD3, RDH12, REEP1, REG4, RELN, REM1, REN, RERG, RFLNA, RFPL3, RFX4, RFX8, RGPD3, RGPD4, RGR, RGS11, RGS22, RGS7, RGSL1, RHAG, RHBDF1, RHBDL2, RHBDL3, RHBG, RHO, RHOV, RHPN2, RIMKLA, RIMS1, RLBP1, RNASE2, RNASE3, RNF128, RNF150, RNF17, RNF212, ROBO2, ROBO4, ROPN1, ROPN1B, ROR2, RORB, ROS1, RPL23, RPL26, RPL34, RPTN, RSAD2, RSPO1, RTBDN, RTL1, RXFP1, RXFP2, RXRG, RYR3, S100A12, S100A16, S100A2, S100A7A, S100A8, SAG, SAGE1, SALL4, SBSPON, SCAND3, SCEL, SCG5, SCHIP1, SCN10A, SCN11A, SCN1A, SCN2A, SCN3B, SCNN1G, SCTR, SCUBE1, SEC14L6, SEC16B, SEL1L2, SEMA4G, SEMA6D, SERPINA10, SERPINA11, SERPINA12, SERPINA3, SERPINA4, SERPINA5, SERPING1, SERTAD4, SFTPA2, SGCA, SGCG, SGK2, SH2D4A, SH2D5, SH3D19, SH3TC2, SHANK2, SHC3, SHC4, SHE, SHISA6, SHISA9, SHROOM2, SIM2, SLC10A1, SLC12A3, SLC12A5, SLC12A8, SLC13A2, SLC13A3, SLC13A5, SLC14A2, SLC15A1, SLC16A2, SLC16A9, SLC17A3, SLC17A4, SLC19A3, SLC1A1, SLC22A10, SLC22A2, SLC22A3, SLC22A7, SLC22A8, SLC25A41, SLC26A3, SLC26A4, SLC26A5, SLC26A9, SLC28A2, SLC28A3, SLC2A2, SLC2A7, SLC30A10, SLC30A8, SLC35F1, SLC35F4, SLC36A2, SLC36A3, SLC38A8, SLC39A12, SLC44A3, SLC45A2, SLC47A1, SLC47A2, SLC4A10, SLC4A9, SLC5A1, SLC5A11, SLC5A12, SLC5A4, SLC5A7, SLC5A9, SLC6A1, SLC6A13, SLC6A17, SLC6A2, SLC6A20, SLC6A5, SLC7A14, SLC7A2, SLC7A3, SLC9A2, SLC9A4, SLC9A5, SLC9C1, SLC9C2, SLCO2A1, SLFNL1, SLITRK2, SMAD6, SMC1B, SMOC1, SMOC2, SMYD1, SNAP25, SNTG2, SNX31, SOHLH1, SORBS2, SORCS1, SOX1, SOX9, SPAG17, SPARCL1, SPATA3, SPATA31E1, SPATA31G1, SPDEF, SPHKAP, SPINK5, SPIRE2, SPMAP2, SPO11, SPPL2C, SRL, SRP14, SRPX, SRPX2, SSC4D, ST18, ST6GALNAC5, ST8SIA2, ST8SIA5, STAB2, STAP2, STAR, STARD13, STEAP2, STK31, STK32A, STK33, STMN4, STOX2, STRA6, STRC, STUM, STXBP5L, STYK1, SUGCT, SULT1C2, SULT4A1, SUN3, SUN5, SV2B, SVEP1, SVOP, SVOPL, SYCE1, SYN3, SYNDIG1, SYNDIG1L, SYNPO2L, SYT13, SYT14, SYT9, SYTL5, TAF7L, TANC1, TAT, TBC1D21, TBC1D26, TBX1, TBX20, TBX4, TBX5, TCF23, TCHH, TCP11, TDRD1, TDRD12, TDRD6, TEAD1, TEAD4, TECTB, TEKT1, TEKT3, TEKT5, TERB1, TEX11, TEX14, TEX15, TEX35, TF, TFAP2A, TFAP2C, TGM4, TGM5, TGM6, TGM7, THAP10, THSD4, THSD7A, THY1, TICRR, TIE1, TIMP3, TINAGL1, TINCR, TJP1, TLCD4, TLL2, TLN2, TMA7, TMC1, TMC2, TMC3, TMC7, TMEM100, TMEM125, TMEM130, TMEM132B, TMEM151B, TMEM171, TMEM179, TMEM213, TMEM247, TMEM266, TMEM98, TMPRSS2, TMPRSS4, TNC, TNFRSF11A, TNN, TNNI1, TNR, TOM1L1, TOMM7, TOPAZ1, TOX3, TPD52L1, TPH1, TPH2, TRIM15, TRIM29, TRIM31, TRIM42, TRIM45, TRIM63, TRIM67, TRIP13, TRMT9B, TRO, TRPA1, TRPC4, TRPC5, TRPC7, TRPM1, TRPM8, TRPV3, TRPV5, TRPV6, TSBP1, TSHR, TSLP, TSPAN1, TSPAN11, TSPAN12, TTC23, TTC28, TTLL6, TTLL7, TTLL9, TUBA3E, TUBA4B, TULP1, TULP2, TXN, TXNDC2, TXNRD3, UBE2QL1, UCHL1, UGT3A1, UGT3A2, UMOD, UNC13C, UNC45B, UNC5D, UNC79, UNC80, UNC93A, UPK1B, UQCRB, USH2A, USP43, USP51, VASH2, VAT1L, VIPR2, VN1R1, VSIG10L, VSTM2A, VSTM4, VWA3A, VWA3B, VWA5B1, WDR31, WDR64, WDR72, WDR87, WDR88, WDR93, WFDC3, WFDC5, WIPF3, WNK3, WNK4, WNT8B, WSCD1, WSCD2, WT1, WWC1, XAF1, XDH, XG, XIRP1, XKR5, YBX2, YOD1, ZAN, ZBTB7C, ZDHHC15, ZMAT4, ZNF233, ZNF334, ZNF454, ZNF488, ZNF560, ZNF667, ZNF677, ZNF704, ZP1, ZP2, ZPLD1, ZSCAN5C, ZYG11A
Column: 1471-2105-16-S13-S10-S4.xlsx-Gene_raw_no_remDup_0-SEMA3F

Genes (1702): A2ML1, AADACL3, AADAT, ABCA12, ABCA4, ABCA8, ABCA9, ABCC11, ABCC12, ABCC9, ABCG8, ABI3BP, ACADL, ACAN, ACCSL, ACMSD, ACOT12, ACOX2, ACR, ACSBG2, ACSM2A, ACSM2B, ACSM4, ACSM5, ACSM6, ACTC1, ACTL8, ACTN2, ADAD1, ADAD2, ADAM11, ADAM12, ADAM18, ADAM2, ADAM32, ADAM7, ADAMTS12, ADAMTS14, ADAMTS18, ADAMTS20, ADAMTS8, ADAMTS9, ADAMTSL3, ADCY10, ADCY2, ADCYAP1R1, ADGB, ADGRB3, ADGRD2, ADGRF1, ADGRF5, ADGRG2, ADGRG4, ADGRG6, ADGRL2, ADGRL3, ADGRV1, ADIPOQ, AFAP1L1, AFP, AGBL1, AGBL4, AGXT2, AHRR, AHSG, AICDA, AIF1L, AIPL1, AK7, AK8, AKNAD1, AKR1B10, AKR1C1, AKR1C2, AKR1D1, AKR7L, ALB, ALDH1A3, ALDH1L1, ALDH1L2, ALDH3A1, ALDH7A1, ALK, ALKAL2, ALLC, ALPG, AMBP, AMER2, AMHR2, ANGPTL2, ANGPTL7, ANHX, ANK2, ANKFN1, ANKRD18B, ANKRD29, ANKRD33, ANKRD34C, ANKRD40CL, ANKRD53, ANKRD62, ANKS4B, ANO1, ANO2, ANO4, ANTXR1, ANXA13, AOX1, APLN, APOB, AQP2, AQP4, AQP6, AQP8, ARHGAP28, ARHGAP36, ARHGAP40, ARHGEF15, ARHGEF16, ARHGEF25, ARID3C, ARL5C, ARMC9, ARMH4, ARNT2, ARR3, ARSF, ARSH, ARSL, ASAH2, ASAP3, ASB11, ASB18, ASB9, ASIC2, ASPA, ASPN, ASS1, ATP10B, ATP13A5, ATP1A2, ATP1B4, ATP6V0A4, ATP6V1B1, ATP8A2, AXDND1, B3GALT5, B4GALNT1, B4GALNT2, BARHL1, BARX2, BATF2, BCAS1, BCL2A1, BCL6B, BCO1, BDKRB1, BDKRB2, BEND6, BEST3, BHMT, BHMT2, BMP7, BMPER, BMPR1B, BNC1, BPIFA1, BPIFA3, BPIFB1, BPIFB2, BPIFB3, BPIFB4, BPIFB6, BPIFC, BRDT, BTBD16, BTN1A1, BTNL2, C10orf53, C10orf67, C10orf90, C12orf56, C13orf42, C16orf46, C16orf82, C18orf63, C19orf81, C1QTNF2, C1QTNF7, C1orf141, C1orf210, C1orf226, C1orf87, C1orf94, C22orf23, C22orf42, C2CD4D, C2orf72, C3orf70, C4BPB, C7, C7orf57, C8A, C8B, C9orf152, C9orf43, CA10, CA12, CA5A, CA7, CABP1, CACHD1, CACNA1B, CACNA1C, CACNA1S, CACNG2, CADM3, CADPS, CAGE1, CALB2, CALCA, CAMK1G, CAMKV, CAP2, CAPN11, CAPN13, CAPN14, CAPN6, CAPN8, CARD16, CASQ2, CASR, CATSPERD, CATSPERT, CCDC158, CCDC169, CCDC190, CCDC197, CCDC27, CCDC3, CCDC33, CCDC38, CCDC40, CCDC60, CCDC63, CCDC68, CCNB3, CD163L1, CD207, CD276, CD300LG, CD5L, CDC20B, CDC45, CDCA2, CDCP2, CDH11, CDH12, CDH13, CDH16, CDH17, CDH3, CDH5, CDH6, CDO1, CDSN, CDX1, CEACAM20, CECR2, CELA2A, CELA2B, CELA3B, CES3, CES5A, CFAP107, CFAP144, CFAP206, CFAP20DC, CFAP263, CFAP299, CFAP43, CFAP46, CFAP52, CFAP57, CFAP61, CFAP65, CFAP69, CFAP77, CFAP91, CFB, CFI, CGNL1, CHGB, CHIA, CHL1, CHRDL2, CHRM4, CHRM5, CHRNA5, CHRNA7, CHRNB3, CHRNB4, CHST3, CIB4, CIBAR2, CIDEA, CIMAP1A, CIMAP1C, CIMAP3, CIMIP5, CIROZ, CKM, CLCA2, CLCNKA, CLCNKB, CLDN10, CLDN11, CLDN14, CLDN18, CLDN19, CLDN4, CLEC3A, CLIC6, CLMP, CLRN1, CLSTN2, CLUL1, CMPK2, CNBD2, CNDP1, CNGA1, CNGA2, CNGA3, CNGB3, CNKSR3, CNTN2, CNTN4, CNTNAP4, CNTNAP5, COBL, COL11A2, COL12A1, COL13A1, COL14A1, COL15A1, COL16A1, COL1A1, COL1A2, COL21A1, COL22A1, COL24A1, COL25A1, COL28A1, COL2A1, COL4A1, COL4A5, COL4A6, COL5A1, COL6A3, COL6A5, COL6A6, COL9A1, COLEC12, COX16, CPA1, CPA2, CPA4, CPA5, CPA6, CPEB1, CPN1, CPNE4, CPXM2, CPZ, CRB1, CRIPTO, CRNN, CRYAA, CRYAB, CRYBB2, CRYM, CSF3, CSMD2, CSRNP3, CSRP2, CST9, CSTA, CTCFL, CTNNA3, CTSV, CTTNBP2, CXCL12, CYP11B1, CYP11B2, CYP19A1, CYP1A1, CYP26B1, CYP27B1, CYP27C1, CYP2E1, CYP2F1, CYP39A1, CYP3A4, CYP3A43, CYP3A7, CYP4A11, CYP4A22, CYP4B1, CYP4F11, CYP4F2, CYP4F8, CYP4X1, CYP8B1, CYS1, DAB2IP, DACT3, DAO, DAW1, DCC, DCDC1, DCDC2, DCDC2C, DCHS2, DCLK1, DCLK3, DCT, DCX, DDAH1, DDC, DDR2, DDX25, DDX4, DENND2B, DEPDC4, DEUP1, DHRS2, DIO1, DIO2, DIPK2B, DIRAS2, DISP3, DLG2, DLGAP2, DLL4, DMBT1, DMC1, DMGDH, DMRT1, DMRT2, DMRTB1, DNAH10, DNAH12, DNAH14, DNAH2, DNAH3, DNAH5, DNAH6, DNAH8, DNAH9, DNAI1, DNAI7, DNAJB13, DNAJB8, DNAJC5G, DNER, DNMT3B, DOC2B, DOCK1, DQX1, DRC11, DRC11L, DRC3, DRC5, DRD1, DRP2, DSCAML1, DSG1, DSG2, DSG3, DSG4, DUOX2, DYNC1I1, DYTN, E2F7, EBF2, ECM2, ECT2L, EDA2R, EDNRB, EFCAB6, EFCAB8, EFR3B, EGFL6, EGFR, EHF, EIF4E1B, ELMOD1, ELOVL2, EMCN, EML1, EMP2, ENO4, ENPEP, ENPP1, ENPP6, ENPP7, ENTHD1, ENTPD3, ENTREP1, EPB41L1, EPB41L4B, EPCIP, EPHA10, EPHA2, EPN3, EPPIN, EPSTI1, ERBB4, ERC2, ERICH6B, ERN2, ERVMER34-1, ESM1, ESRP1, ESRRB, ESYT3, ETNPPL, ETV3L, ETV4, ETV5, EVX1, EXD1, EXOC3L4, EYA2, EYA4, F10, F11, F3, FABP6, FAIM2, FAM107A, FAM124A, FAM135B, FAM13C, FAM149A, FAM163A, FAM180A, FAM186A, FAM186B, FAM221B, FAM47E, FAM78B, FAM9B, FANCD2OS, FAT2, FAT3, FBLIM1, FBLN1, FBN1, FBP2, FBXL2, FBXO15, FBXO27, FBXW10, FBXW10B, FBXW12, FCAMR, FCN2, FCRL4, FER1L5, FER1L6, FERMT1, FERMT2, FGD5, FGF1, FGF2, FGF6, FGF7, FGL1, FHAD1, FILIP1, FKBP10, FLG2, FLRT2, FMO3, FNDC7, FNDC8, FOLR1, FOXE1, FOXF1, FOXN4, FOXP2, FRAS1, FREM1, FRG2C, FRMD5, FRMD6, FRMPD1, FRMPD2, FRMPD4, FSD2, FST, FSTL4, FUT3, FXYD3, FYB2, GABBR2, GABRA2, GABRA3, GABRB3, GABRE, GABRG3, GABRP, GABRQ, GABRR1, GADL1, GAL, GALNT15, GALNT16, GALNT8, GALNTL5, GALP, GAREM1, GARIN1B, GARIN4, GARNL3, GAS2L2, GCKR, GCM2, GCNT3, GDA, GDF2, GDPD2, GDPD4, GFAP, GFRA3, GHR, GHRHR, GJA5, GJB3, GJB4, GJB5, GJC1, GLDN, GLIS1, GLP2R, GLRA3, GLT8D2, GLYATL1, GNG4, GOLGA6A, GOLT1A, GP2, GPC3, GPNMB, GPR137C, GPR156, GPR158, GPR173, GPR176, GPR179, GPR26, GPR45, GPR50, GPR83, GPRC5A, GPRIN2, GRAMD2A, GRB7, GREB1L, GREM1, GRHL2, GRHL3, GRIA1, GRIA4, GRID2, GRIK3, GRIN2A, GRIN2B, GRM4, GRM6, GRM7, GRM8, GSDMC, GSG1L, GUCA1A, GUCY2F, GXYLT2, GYG2, GYS2, HABP2, HAP1, HEATR4, HECW1, HEPACAM, HEPHL1, HERC5, HFM1, HHIPL2, HHLA1, HIF3A, HMCN1, HMGA2, HMGB2, HMGCS2, HNF1B, HNF4A, HOATZ, HORMAD2, HOXB8, HOXB9, HOXC6, HOXC9, HPCA, HPDL, HRC, HRG, HRH1, HROB, HS3ST2, HS6ST2, HSD17B2, HSPA12A, HSPB7, HSPB8, HTR1D, HTR2A, HTR2C, HTR3E, HTR4, HTR5A, HUNK, HYDIN, IFI44, IFI44L, IFIT1, IFIT3, IGDCC3, IGDCC4, IGF1, IGF2BP1, IGFN1, IGLL1, IGSF1, IGSF21, IGSF5, IGSF9, IHO1, IL12B, IL13, IL17D, IL17RC, IL17RD, IL17RE, IL22RA1, IL23R, IL36R, ILDR2, INA, INHA, INHBA, INMT, INSRR, IP6K3, IQCH, IQGAP3, IQUB, ISG15, ISX, ITGA11, ITGA8, ITIH2, ITIH3, ITIH5, ITIH6, ITPRID1, IVL, IYD, IZUMO1, JCAD, KASH5, KBTBD12, KCNB1, KCNB2, KCNE4, KCNG4, KCNH1, KCNH5, KCNJ9, KCNK1, KCNK10, KCNK16, KCNK3, KCNMB4, KCNS2, KCNS3, KCNU1, KDR, KIAA1210, KIAA1217, KIAA1549L, KIAA1755, KIF12, KIF18B, KIF6, KIR2DL1, KIRREL1, KLB, KLF17, KLHL10, KLHL31, KLHL38, KLK10, KLK11, KLK13, KLK2, KLK3, KLK4, KLK6, KLK7, KNCN, KNG1, KPNA7, KRT12, KRT13, KRT14, KRT15, KRT16, KRT2, KRT24, KRT25, KRT27, KRT28, KRT3, KRT31, KRT33A, KRT33B, KRT34, KRT36, KRT37, KRT38, KRT4, KRT40, KRT5, KRT6A, KRT6B, KRT6C, KRT71, KRT74, KRT75, KRT76, KRT81, KRT82, KRT84, KRT85, KSR2, LACTBL1, LAMA1, LAMA3, LAMA4, LAMB4, LAMC2, LAMC3, LAMP3, LARP6, LBP, LCA5L, LCT, LCTL, LDB2, LDHC, LGI2, LGI3, LGR5, LHFPL6, LHX6, LHX9, LIFR, LIMCH1, LIN28B, LINGO1, LIPG, LIPJ, LMO1, LMX1B, LONRF2, LPA, LPIN3, LPO, LRAT, LRCH2, LRGUK, LRIG3, LRIT2, LRP2, LRP4, LRP5, LRRC14B, LRRC15, LRRC2, LRRC36, LRRC49, LRRC55, LRRC74A, LRRC9, LRRN3, LRTM2, LSM3, LTK, LURAP1, LVRN, LY6K, LYPD6B, MAGEA11, MAGEC1, MALRD1, MAMDC2, MAOB, MAP1B, MAP3K19, MAP6, MAPT, MARK1, MARVELD3, MASP1, MAT1A, MATCAP2, MATN2, MATN3, MATN4, MB, MCHR1, MEGF10, MEGF11, MEP1A, MEP1B, MET, MFAP2, MFAP5, MID1, MINDY4, MIP, MKRN2OS, MLIP, MLPH, MMD2, MMP13, MMP16, MMP2, MMP20, MMP28, MOBP, MOCOS, MOG, MOGAT2, MORC1, MORN5, MPP2, MPP3, MPP4, MPPED1, MPPED2, MRGPRX1, MRGPRX3, MRO, MROH2B, MROH9, MS4A10, MS4A15, MS4A4A, MS4A8, MTUS2, MUC13, MUC16, MUC17, MUC19, MUC22, MUC3A, MXRA5, MYBPC1, MYBPC2, MYCBPAP, MYH1, MYH13, MYH15, MYH2, MYH4, MYH6, MYH7, MYH8, MYL7, MYLK2, MYLK4, MYMK, MYO18B, MYO1A, MYO1H, MYO3A, MYOC, MYOCD, MYOM3, MYOZ3, MYPN, MYRFL, MYRIP, MYT1, MYT1L, NALCN, NAV2, NCKAP5, NCMAP, NCS1, NDUFA1, NDUFB3, NDUFS5, NEK2, NEK5, NEUROD2, NFASC, NKAIN1, NKAIN4, NLRP10, NLRP11, NLRP13, NLRP14, NLRP4, NLRP5, NLRP7, NLRP8, NLRP9, NMNAT2, NMUR2, NNMT, NOS1, NOS2, NOSTRIN, NOVA1, NOVA2, NOX1, NOX5, NPAS2, NPAS4, NPHP1, NPHS1, NPNT, NPPA, NPR1, NR1I2, NR2E3, NR5A1, NR5A2, NRAP, NRCAM, NRG4, NRK, NRSN1, NRXN3, NSG2, NT5C1A, NTF3, NTM, NTNG1, NTRK2, NTRK3, NTSR2, NUP210L, NUTM1, NUTM2F, NWD1, OAS1, OAS2, OAS3, OBP2B, OCLN, OCSTAMP, ODAD2, OGN, OIT3, OLFML3, ONECUT2, OPALIN, OPCML, OPN5, OR7D2, OTOA, OTOG, OTOGL, OTOP1, OTUD7A, OVCH2, OVOL2, P3H2, P4HA3, PADI1, PADI3, PAEP, PAK5, PALM2AKAP2, PAMR1, PAPPA, PAPPA2, PAQR5, PARD6G, PARVA, PASD1, PAX4, PAX7, PBK, PCARE, PCDH19, PCDHA2, PCDHB16, PCK1, PCSK1, PCSK2, PDE10A, PDE11A, PDE1C, PDE6A, PDE6C, PDGFRA, PDILT, PDLIM3, PDPN, PDZRN4, PEBP4, PEG3, PEX5L, PFKFB1, PGC, PGLYRP4, PGPEP1L, PHF21B, PHKA1, PHLDB1, PIEZO2, PIMREG, PIR, PIRT, PITPNM3, PIWIL1, PIWIL2, PIWIL3, PKD1L2, PKDREJ, PKHD1, PKNOX2, PLA1A, PLA2G2A, PLA2G2C, PLA2G2D, PLA2G2F, PLA2G3, PLA2G4D, PLA2G4E, PLA2G4F, PLA2G5, PLA2R1, PLCB4, PLCE1, PLD5, PLEKHA4, PLEKHA6, PLEKHD1, PLEKHG4B, PLEKHH2, PLEKHS1, PLG, PLGLB2, PLIN1, PLP1, PLPP2, PLPP4, PLS3, PM20D1, PNLDC1, PNLIPRP1, PNMA2, PNMA5, PNMA8A, PNPLA3, PNPLA5, POPDC1, POTEF, POU2F3, POU3F2, POU6F2, PPEF1, PPEF2, PPM1E, PPP1R42, PPP2R2C, PRAC2, PRAME, PRAMEF1, PRAMEF12, PRAMEF2, PRB2, PRB3, PRDM12, PRDM7, PRELP, PREX2, PRIMA1, PRKAA2, PRKAG3, PRMT8, PRND, PRODH, PRODH2, PROM1, PROZ, PRR23E, PRRG3, PRSS16, PRSS54, PRSS55, PRTG, PSG1, PSG2, PSG3, PSG5, PSG6, PSG7, PSG8, PSG9, PSORS1C1, PTCHD1, PTGIS, PTH1R, PTHLH, PTPN21, PTPN3, PTPN5, PTPRB, PTPRD, PTPRH, PTPRR, PTPRT, PTPRU, PYGO1, R3HDML, RAB26, RAB3B, RAD21L1, RAI14, RALYL, RANBP17, RANBP3L, RAPGEF4, RASD2, RASL10B, RASSF8, RAX2, RBBP8NL, RBFOX2, RBFOX3, RBMXL2, RDH12, REEP1, REG4, RELN, REM1, REN, RERG, RFLNA, RFX4, RFX6, RFX8, RGPD4, RGR, RGS22, RGSL1, RHBDL2, RHBDL3, RHBG, RHOJ, RHPN2, RIMKLA, RIMS1, RIMS4, RIPK4, RLBP1, RNASE2, RNASE3, RNF128, RNF150, RNF17, RNF212B, ROBO4, ROPN1, ROPN1B, ROR2, ROS1, RPL23, RPL26, RPL34, RPL7, RPS6KA6, RPTN, RSAD2, RSPO1, RTBDN, RTL1, RTL9, RXFP1, RXFP2, RXRG, RYR3, S100A2, S100A7A, S100A8, SAG, SAGE1, SALL4, SAMD7, SAXO2, SCAND3, SCARA5, SCEL, SCG5, SCHIP1, SCN10A, SCN11A, SCN1A, SCN2A, SCN3B, SCNN1B, SCNN1G, SCUBE1, SCUBE2, SDK1, SEC14L6, SEC16B, SEL1L2, SEMA6D, SERPINA10, SERPINA12, SERPINA3, SERPINA5, SERPINB13, SERPINB5, SERPINE3, SERPING1, SERTAD4, SFTPA1, SFTPA2, SGCG, SGK2, SH2D4A, SH2D5, SH3D19, SH3GL2, SH3GL3, SHANK2, SHC3, SHC4, SHCBP1L, SHISAL1, SHROOM2, SIM2, SIX4, SLC12A3, SLC12A5, SLC13A2, SLC13A3, SLC13A5, SLC14A2, SLC15A1, SLC16A12, SLC17A3, SLC17A4, SLC17A8, SLC19A3, SLC1A2, SLC1A6, SLC22A10, SLC22A2, SLC22A24, SLC22A25, SLC22A7, SLC22A8, SLC22A9, SLC24A5, SLC25A18, SLC25A27, SLC25A48, SLC26A3, SLC26A4, SLC26A5, SLC26A9, SLC28A2, SLC2A10, SLC2A2, SLC2A7, SLC30A10, SLC30A8, SLC35F1, SLC35F4, SLC36A3, SLC38A8, SLC39A12, SLC44A3, SLC45A2, SLC47A2, SLC4A10, SLC4A11, SLC4A9, SLC5A1, SLC5A11, SLC5A12, SLC5A4, SLC6A1, SLC6A11, SLC6A13, SLC6A20, SLC6A5, SLC7A14, SLC7A2, SLC7A3, SLC7A4, SLC7A9, SLC9A2, SLC9A4, SLC9C1, SLC9C2, SLCO2A1, SLCO2B1, SLIT2, SLITRK2, SMAD6, SMC1B, SMIM21, SMOC1, SMOC2, SMYD1, SNAP25, SNRPD1, SNTG2, SNX31, SOHLH1, SORBS2, SORCS1, SORCS2, SOST, SP6, SPACA3, SPACA7, SPAG17, SPARCL1, SPATA3, SPATA31E1, SPATA31F1, SPATA31G1, SPATA31H1, SPDEF, SPHKAP, SPINK5, SPMAP2, SPO11, SPPL2C, SRARP, SRD5A2, SRL, SRPX, SRPX2, SRRM4, SSC4D, SSUH2, ST18, ST6GALNAC5, ST8SIA2, ST8SIA3, ST8SIA5, STAB2, STARD13, STC2, STEAP2, STK31, STK32A, STOX1, STOX2, STRA6, STRC, STXBP5L, SULF1, SULT1C2, SULT2A1, SULT4A1, SUN3, SUN5, SV2B, SV2C, SVEP1, SVOP, SVOPL, SYCE1, SYCP1, SYN3, SYNDIG1, SYNDIG1L, SYPL2, SYT12, SYT13, SYT14, SYT6, SYT9, SYTL5, TACR1, TAF7L, TANC1, TAS1R2, TAT, TBATA, TBC1D21, TBC1D26, TBR1, TBX15, TBX4, TBX5, TCF23, TCP11, TDRD1, TDRD12, TEAD1, TEAD4, TEKT1, TEKT3, TEKT5, TEKTL1, TENM2, TERB1, TEX11, TEX14, TEX15, TEX35, TF, TGM4, TGM5, TGM6, TGM7, THAP10, THPO, THSD4, THSD7B, THY1, TICRR, TIE1, TIMP3, TIMP4, TINAGL1, TINCR, TJP1, TLCD5, TLN2, TMC1, TMC2, TMC3, TMC7, TMCO5A, TMEM100, TMEM130, TMEM132B, TMEM151B, TMEM163, TMEM171, TMEM178A, TMEM179, TMEM213, TMEM247, TMEM266, TMEM52B, TMEM74, TMEM82, TMEM98, TMPRSS11A, TMPRSS12, TMPRSS2, TMPRSS4, TNC, TNFAIP6, TNN, TNNI1, TNR, TOMM7, TOPAZ1, TOX3, TPH1, TPH2, TPTE2, TRIM15, TRIM29, TRIM31, TRIM42, TRIM54, TRIM55, TRIM63, TRIM67, TRIML2, TRMT9B, TRPA1, TRPC5, TRPC7, TRPM1, TRPM8, TRPV3, TRPV5, TRPV6, TSBP1, TSKU, TSLP, TSPAN1, TSPAN11, TSPAN12, TSSK1B, TTC23, TTLL2, TTLL6, TUBA3E, TUBA4B, TULP1, TULP2, TXN, TXNRD3, UBE2QL1, UGT3A1, UGT3A2, UMOD, UNC13A, UNC13C, UNC5D, UNC79, UNC80, UNC93A, UPK1B, UQCRB, USH2A, USP29, USP43, VASH2, VAT1L, VCAM1, VIPR2, VN1R1, VSTM2A, VSTM4, VSX2, VTCN1, VWA3A, VWA5B1, WDR31, WDR64, WDR72, WDR87, WDR93, WEE2, WFDC1, WFDC3, WFDC5, WIPF3, WNK3, WNK4, WNT4, WNT8A, WNT8B, WNT9B, WSCD1, WSCD2, XDH, XG, XIRP1, XIRP2, XKR5, YAP1, YBX2, YOD1, ZBBX, ZCCHC12, ZDHHC15, ZDHHC22, ZFPM2, ZMAT4, ZNF311, ZNF334, ZNF423, ZNF454, ZNF488, ZNF492, ZNF534, ZNF560, ZNF610, ZNF667, ZNF677, ZNF704, ZNF705G, ZNF750, ZNRF4, ZP1, ZP2, ZPLD1, ZSCAN5C, ZYG11A
Column: 1471-2105-16-S13-S10-S4.xlsx-Gene_raw_remDup_all-CFTR

Paper: PMC4597324 (part 8 of 10)
